Paper: PMC12363030
Source: Rummagene, which extracts columns of genes from supplementary tables. Genes are given as human symbols even where the study used another organism, and not in the table's order.

Column: 12967_2025_6826_MOESM4_ESM.xlsx-Diorio-protein_name
Genes (7): BPIFB1, CXCL10, CXCL11, CXCL9, FCGR3B, FGF21, PLA2G2A

Column: 12967_2025_6826_MOESM4_ESM.xlsx-Sacco-From; 12967_2025_6826_MOESM4_ESM.xlsx-Sacco-genename
Genes (6): CXCL10, CXCL11, CXCL9, FCGR3B, NPPB, PLA2G2A
